Paper: PMC12749108
Gene lists read by software from the paper's tables and supplementary files (Rummagene). Names were converted to human gene symbols, whatever the organism studied; row order is not kept.

Column: 41598_2025_29191_MOESM3_ESM.docx-0-PL_proteins_gene
Genes (21): CLCC1 RAF1 FHL3 SNX4 STAT3 RASA1 CBL KDELR2 MAN2A1 H6PD PEAK1 AKT1 GALNT5 UGGT2 NEDD4 BECN1 ADAM9 CRELD2 CDKN2A CERCAM MGAT2

Column: 41598_2025_29191_MOESM4_ESM.docx-0-PL_proteins_gene
Genes (142): SRP9 STAT2 EMC6 EIF2B2 TIMM13 AKT1 PELO AHCYL2 BASP1 MPC2 SGPL1 SFXN3 GTF2B SCYL2 VPS18 GNA13 ALG2 CD109 MRPL44 POLR2A HSPE1 TNPO2 CCND1 ARIH2 ISYNA1 ALG1 CBL TOP2A LSM7 MAP4K5 TBK1 LARS2 SSBP1 CDC123 NR3C1 RBM22 SNX4 DUT PFDN2 TUBGCP2 DHRS2 ELOVL1 PANK4 STAT3 ITCH UQCRB ANKRD13A FAF2 HSD17B12 SCD IQGAP3 STX4 MON2 DDA1 INPPL1 EXOC5 FN1 RPS29 VPS45 LRP1 TXN NUDCD3 RASA1 SLC39A7 ELMO2 CYCS MYCBP RNMT TBCA AUP1 NUBP2 GCSH FADS2 EXOC8 DDX21 RPL35 NEDD4 RSL1D1 PFDN1 ATP6V1G1 EXOC6B XAB2 PRKCA MRPL15 PIK3C3 HSPA14 POLR2K RPS12 YAP1 NBAS CHMP4A USP11 RCN2 S100A4 SUPT5H LLGL1 COA5 DNLZ RFC3 ATP2B4 FN3KRP PTGDS RAF1 AQR SOD2 HS2ST1 NOC2L EIF3D CEP170 EDF1 RAB35 CLCC1 GJA1 VAC14 NDUFA9 DGKA ISOC2 APPL2 WDR12 BECN1 GABPA RAB11FIP5 COA6 RPS28 VPS16 IGF2R LRSAM1 ATXN2 MRPL45 PEAK1 PDP1 COX6C CUL4A IFIT5 CLTA LGALS3 UBE2V2 SOD1 PDGFRA UGGT2 TP53RK NCAPH

Column: 41598_2025_29191_MOESM5_ESM.xlsx-B-T_PG_Genes
Genes (1710): AP2B1 CBR1 YWHAB GRN ARF6 HACD3 KRT78 HNRNPR FLNC IGFBP6 LOXL2 FER BMP1 DNAJC8 LMNA CAPZB SUB1 CAPG PFN2 RNPEP ROBO1 SRSF6 RDX ARPC5 AGRN CD47 LAMB2 VIM NRP2 SUMO2 NUCLEOLIN PCYOX1 PCLO BTD RPS14 ALDH9A1 PSMB4 JAG1 ANP32E SSB SERPINB3 MAPRE1 CALML5 HRNR SEC11A ATG3 DHX9 RNASE7 MMP10 PSMB2 SERPINF2 SLC25A6 RPL9 ANPEP RPS27A FLG SRGN A2ML1 CD9 KARS1 IGF2 TCP1 YWHAQ AP1G1 HSP90AB1 RPL4 GRHPR LDHA KRT75 LGALS3 DBN1 SLC25A13 RPL23A MYH6 NEDD8 UGP2 DSTN CPQ SF3B1 SERPIND1 FGA EEF1A1 ERO1A PSMA6 ATP5ME PDLIM7 HBB CSNK2B MCM5 RPSA ATP5F1D ATP5MG DDX6 NUP205 PSMA2 ATP6V1F MMP1 RPS13 UBE2N TXN TGM1 RBM17 DUSP3 AKR1A1 ITGA2 CTSB PENK XPO1 TMEM33 DECR1 GGCT AHSA1 RECK TPP1 TPI1 SEC61A1 PPIF G3BP2 PIGR NEGR1 SGCD TUBA8 BCAT1 YBX1 UPF1 ACTA1 SNRPA PTPRS NCK1 RPS23 ACTG1 AGA SFRP1 RPL31 IMMT EDIL3 ATP5F1C MGST3 TMOD2 DNAJA3 RPL12 ETHE1 PROCR ZFYVE9 LUC7L2 COPS4 DPP3 HNRNPUL2 MDH1 SAG CRK CYB5R3 PSMC5 SOD3 CTTN HADHA EPDR1 EIF3G COL2A1 CFL2 SF3B2 CSRP2 TPM4 EIF2S1 UAP1 ESD TPM3 SH3GL1 AP1B1 ALDH2 SERPINB1 SRSF3 KCTD12 ATP6AP2 OTUB1 TALDO1 CKB PYCARD CANX S100A14 DYNC1H1 RPL18 SAE1 EHD1 ENO3 BCAP31 DNAH8 PFDN2 VCAN ACOT7 TMED9 VNN1 SSR3 PRDX3 RPS26 GBE1 S100A11 LMNB2 BLVRB CTSZ CNN3 ABHD14B PAMR1 PRDX4 GAA GANAB PTX3 VTA1 SYNE1 EIF4G2 RPS17 RPL8 SNX9 ECHS1 EEF1A2 AK1 RANGAP1 ANXA2 LSM6 H2AC21 PLAUR RPF2 PSMD5 NT5E PUF60 LASP1 C1R SF3A3 HEBP2 EHD4 IPO7 PFKL VARS1 SLC16A1 PTMS LMNB1 IGFBP5 IARS2 RPS9 MFAP2 USP5 NFASC RPS5 FRG1 EIF6 EIF2A CAND1 AXL TADA2B ANGPT1 ALYREF FST SCP2 PPP3CA AEBP1 ALDH18A1 PSMB1 ENO1 MYH9 SUGT1 NSUN2 RPS8 MDK XPOT TXNDC12 CORO1A DSP PTPRF PGD COL6A5 FMOD FAH BASP1 TAGLN PAICS NONO PTN EDC4 DARS1 IDH3A PSMA5 TUBB4B FKBP10 KHSRP PLTP EIF3F DNAJB11 RPS19 CCT7 RPN2 PRMT1 PRCP ERGIC1 GSTM3 PSMC2 FUS NBL1 SNRPD3 KNG1 HGF CLIC4 APOE PSAP ARHGAP1 SLC25A5 EIF2S2 SERPINE2 HSPA6 RSL1D1 CTSK PITHD1 LTA4H PRKCSH SRSF2 HLA-B RAB14 DDX39B GNB2 KLC1 S100A8 CD55 RNASE4 KRT16 PEBP1 MAP4 RPS21 ASAH1 VPS35 ILF3 P3H1 COMP LAMTOR3 PRR12 RAB35 OMD CREBRF RPS27 MMP2 IGFBP4 RBMX MYH10 SBDS THBS3 PIR H1-0 EXTL2 TAX1BP3 RGN CCN2 QDPR HDAC2 PLEC GLB1 CFAP100 ALDOC HYOU1 RTRAF AP3D1 NMT1 HNRNPAB SULF2 SFPQ HARS1 PCNP STIP1 AP3M1 MAN2A1 AP3B1 EPB41L2 CD81 UFM1 SUPT16H TMPO SEC31A TBC1D31 DDX18 HAPLN1 PFN1 TNPO1 TIMP2 NOP2 RRBP1 SIAE CTNND1 PFDN1 PSMC3 TIA1 IL1RAP SET ENPP2 PTBP1 BAG3 MANF TOLLIP SLC20A2 RPS12 MRC2 ACTR1A AIP ADAMTSL1 PDCD5 COL7A1 C1S PSMB5 PCBP1 PURA CUL4B CDH11 DDX3X ZC3H6 NRP1 PABPC1 PRPSAP1 RAD23A B4GAT1 PURB ANP32B GSTP1 EEF1G PAFAH1B1 RPS6 SPCS3 VBP1 RNASET2 EFNB1 PRPSAP2 FGFR1 DDAH1 MCM2 CTSA PDLIM5 TIMP1 EIF1AX KRT19 ACIN1 ACTN2 DTD1 PSPC1 ENO2 EHD2 ACSL1 TFPI FLG2 XPO5 PLIN3 UGDH GNG12 HNRNPA1 ATP6AP1 UBE2V2 PSMD8 AHSG RPS11 PPIA AP2S1 TSN ALAD SEMA5A HNRNPA0 YWHAZ VCL PTMA COPS2 VDAC1 RNPS1 KIF2A HSPD1 MRPS28 DNAJC9 FUBP3 PGP UBE2K TMEM43 HSPA4 STRN3 IQGAP1 ANXA5 TTLL12 PRKDC ENOPH1 DBI ADK PABPC4 FXR1 GLRX5 HSP90B1 SPTAN1 NOTCH2 LOXL3 QARS1 CMBL CALU GOT1 CST6 GALM AZGP1 LUM TARS1 RACK1 UBQLN1 ACTB S100A10 RAN ACTR3 COL1A2 BAG2 IPO8 RPL6 NPC1 SYNCRIP EFTUD2 RBM39 ATAD3A RAP1B NUCB2 CNDP2 TF GSTO1 GDI2 G6PD RPS2 AIMP1 TFPI2 MATN2 WARS1 PAFAH1B3 SSC5D APEX1 PDCD6IP KPRP YBX3 PSME1 DPP7 TMEM109 SSBP1 IPO9 FSCN1 IGFBP3 QSOX1 EIF3B CNPY2 LAP3 PARVA HSPBP1 GLS NID1 SND1 SNRPA1 MRPS23 TOP1 RPL7A SEC22B SRPX2 USP39 S100B SERPINB8 ATP1B3 CD276 GDI1 KRT38 HAL PDIA3 PLS3 MCM7 HLA-A NASP PCBD1 ARG1 SNX3 HEXB FHL2 CCT3 HTRA3 HSD17B10 H1-3 CTHRC1 CCBE1 CAD PRSS3 RPS16 SRM NANS ATP5PO FHL1 EEF1B2 RPL18A GOT2 LCP1 DNASE2 BPNT1 ABI3BP KRT72 PTPRG C1QTNF5 NQO1 ANXA7 KIF11 TMEM119 CLTC SDC4 RPLP0 COL18A1 PRPF19 PSMA4 RUVBL2 PIN1 NSDHL JUP USO1 C4A PTK7 CRIP1 HNRNPL LAMP1 FUCA1 DEK UFD1 COL5A2 CKM SHROOM3 TIMP3 ANP32A CPXM2 PLAU KRT15 CCT2 RPL3 POF1B KRT23 PSMA3 GART CPPED1 LONP1 PLBD1 ECPAS RPL24 ACTN4 GSTK1 SCUBE3 PPIL1 SF3A1 RPS10 PDGFC PTGES3 SEC61B BUB3 SGTA HMGB1 PSMD2 S100A13 TUBB3 COL10A1 KPNA2 RPLP2 TGM3 MTAP SNRNP70 NES LAMA2 NAMPT HEBP1 FKBP2 VDAC2 IGFBP7 ALB PSME2 EFEMP2 NRAS SNRPE MSN MIF PLD3 ARF4 MFAP4 SERPINE1 G3BP1 MTPN SEPTIN2 MACROH2A1 SERPINC1 ME1 GGH PAK2 TWF2 AP3S1 GNAI2 NIT1 H4C1 SFRP4 TUBB6 MYBPC3 COL3A1 PPID EIF4A3 MCM4 LARP1 EMILIN1 DBNL HSPA9 MYH11 MTHFD1L COL1A1 GNPDA1 ATP2B4 SRP14 ITIH4 MCAM TRIOBP THY1 ANXA1 LAMC1 GCLC IMPDH2 FAHD1 ST13 FRMPD1 DDX5 SERPINA7 LYPLA1 ADAM10 DAG1 AIFM1 TRAP1 HNRNPC LYZ UQCRC1 SOD1 CD82 KRT76 RPL14 PKM AHNAK HK2 TXNRD1 ITIH2 HSPA13 ANXA6 RPL13A RPS4X HSPA5 PARD3 DNM1L RANBP1 MOXD1 DCD GALNT5 PCBP2 CAV1 GLRX LRRC15 ALCAM NQO2 TUBB2A RAB10 NUDT5 IGF2R SORD PRAF2 ENAH EIF3L YARS1 KRT80 PSMA7 RCN1 KRT7 RPL23 MYL6 MYL3 TUBB SLC25A3 LRPPRC CFL1 RAB7A MCM3 RPS7 TBCA CTSV RPL7 RCC2 MDH2 SDHA CPNE1 FGD6 NUCB1 PARP1 RPL15 RPS27L NAP1L4 CAPZA1 PSMB9 PLOD1 SNX2 MTREX ATIC CASP14 GM2A CS BZW2 GPS1 TGM2 CPNE3 TUFM DNM2 TGFBI HDGF MUCL1 CPOX FTH1 SBSN THBS4 MESD RTCB SDF4 ELAVL1 NSF RPL30 SNRPD2 CYB5B KRT6A GMPS TAGLN2 NCCRP1 AP2M1 PSMD6 LGALS1 TFG DDX21 PBDC1 EFEMP1 NAXE CD109 HMGCS2 SCARB2 PRSS23 ACTN1 ALDH1L1 SHMT2 FLII EML4 HSPH1 NTM EFNA5 TRIM28 PXDN PLBD2 HPX RARS1 TMSB10 SH3BGRL HADHB TGFB1 PRPF8 MAPK1 TMED10 SARNP LORICRIN SERBP1 PSMD11 EIF3I SSRP1 ACTR2 CTSC VAT1 FBL H3-7 PZP VTN PPT1 LRRC47 FAT1 PDHA1 ITPA ALDOA HCFC1 PPM1G FN1 CDH6 COL5A1 KHDRBS1 SERPINB2 RPS25 PHPT1 MIA RPL37A ETFB GTF2I SOD2 PIK3IP1 ACLY VPS26A ARPC4 EIF4G1 NAA15 GARS1 TCEA1 KLK7 COLEC12 ENG VWA5B2 RTN3 PPP1CC C3 MRPS34 SERF2 CUTA CMPK1 UCHL1 MYADM LAMP2 APP ACAA2 ITGBL1 GSTM1 PSME3 H1-10 UBQLN2 STMN1 HNRNPH3 SFXN1 ANGPTL2 PSMB8 AK2 YWHAH TXNL1 LGALS3BP LSM3 SLC3A2 COL4A1 F10 EIF3D RPL35 CNBP MYDGF MAN2B1 RBBP4 SERPINB6 REXO2 LMO7 APRT RAD23B ISYNA1 NAGK PDGFD PFKP GLRX3 CDC42 WDR1 KRT10 KRT6B FDPS CALD1 MAT1A IDH2 ERP44 HSPB1 LAMA3 CPS1 XRCC6 HNRNPA2B1 GLUL HNRNPF CAPNS2 SF3B4 TMSB4X RPL19 VCAM1 CSTB CD248 SARS1 ARPC2 LAMA4 HADH PSMB6 IDI1 CTPS1 BLVRA AARS1 EZR RPL26 RBM14 NPTX1 MAN2B2 NECTIN3 S100A16 IDH1 HNRNPH1 EIF3E FBLN5 NOTCH3 DYNC1I2 NENF HMOX1 HPD GSS RPL38 TXNDC17 SEPTIN11 CAT CDSN H1-5 IDE COX4I1 CCT5 KRT5 ATP5PD FLRT2 EMD CFH ETF1 PSMD13 HMGB2 FTL CYFIP1 ADH5 AKR7A2 UQCRB ATP5F1B CDV3 PSMB3 ECI1 SGCE FEN1 OLA1 ARPC5L SDC2 VPS29 SDR9C7 RPL27A PDHB CLINT1 LSM8 CTSL PSMB7 PABPN1 RAC1 FUCA2 YWHAG FUBP1 INHBA IL36G KRT2 CALR SRSF5 API5 TRA2B PKP1 SUMF2 NUDC GRB2 IARS1 CLSTN1 NAP1L1 ELOC CZIB DLST PSMC1 DDX1 SEC24C CLIC1 FBLN1 SEC23A GAPDH ATP5MK PTPN11 FAU BOC KRT77 YWHAE GNMT PVR SPARC RAB5C NARS1 TGFB2 ADSS2 LRRC59 ARHGDIA SERPINF1 AP2A2 RBM8A CSF1 MFGE8 CYRIB ACAT2 P4HB CBX3 GBA1 RPL34 SAR1A DRG1 FH HMGA1 SAP18 TWSG1 STX7 PPA1 NRDC RPS18 PPM1B HDLBP ME2 GLOD4 UQCRC2 USP7 ALDH7A1 OSTC TNFRSF11B COL6A2 MAT2B MYL2 PREP PRMT5 SERPING1 PPP2R1A CPA4 PPIC ACO1 TWF1 SCPEP1 NNMT ISOC1 S100A6 PDIA4 FBN1 ASS1 HPRT1 PRKAR1A SNED1 DPYSL3 SRSF10 CACNA2D1 TNC MASP1 MT-CO2 PTPA NCKAP1 RBP1 MARCKSL1 DCHS1 RBP4 CD46 UBE2V1 DCTN4 UBE2L3 HR PGM3 HMGB3 AFDN MICAL1 SSR1 TPT1 PPME1 ACOT13 SNU13 ARSA COL4A2 NPC2 PDGFRB PMPCA SEPTIN7 RPL27 FAF2 C1RL RPS20 C1QTNF1 NID2 CTSD PLRG1 SH3BGRL3 RPA2 RPS29 H1-4 CEMIP SPTBN1 TUBAL3 DYNLL1 ETFA ZYX PRDX6 ALOX12B LRP1 MYH14 DDOST THBS2 ATP6V1B2 THOP1 PRDX2 GDPD3 CST3 DSG1 LDHB ESYT1 PALLD ALDOB KRT18 UBLCP1 OXCT1 COL6A3 SKP1 NUTF2 MXRA8 SF1 PITPNB MTHFD1 ATOX1 ACO2 RPL13 BLMH EIF3H RCN3 HNRNPM TIAL1 MMP14 BOLA2 POSTN CCT4 USP14 LOX RANBP6 MAP1A RAB2A HSPA8 COL5A3 MARS1 KRT17 SERPINB12 TNFRSF19 CCT8 TPBG PLG SF3B6 CIRBP S100A7 MPO DTYMK FOLR1 PC GAS6 PSMD12 ATP5PB C1QBP SNRNP200 DLAT GPX3 TRMT112 LARS1 PRDX1 PA2G4 NME2 NUMA1 NHLRC2 IPO5 DERL1 COL12A1 H1-2 ARPC1B AASDHPPT SURF4 RHOA STOML2 RARRES1 EIF5 HMGN2 TUBA1B MAPK3 CKMT1A FKBP9 HPCAL1 KRT4 LMAN2 DYNLL2 RCC1 CSTA ERH PLOD3 TNFRSF1A EIF5A QKI ATP5F1A IGF2BP1 RUVBL1 HEXA TKT DDX17 YKT6 NUDT21 RPL28 KPLCE ASL PDIA6 STOM LOXL1 FASN KTN1 WDR77 CAMK2D PSG5 APEH SRSF7 PNP NOP58 TP53BP1 SMC1A SDC1 NAGA EPRS1 ARPC1A PYGL NEO1 UMPS CAB39 KRT14 KIF5B DLD TIMM44 HLA-C EIF4B CA2 KRT1 GCN1 CLEC11A FSTL3 CAPNS1 LXN HSD17B4 MYOF IPO4 PES1 A2M IL6ST RAB11B BKGD SUMO3 ASPH SRSF1 CDH2 SERPINA12 ACADVL SERPINB7 RPS15A ELOB PGRMC1 STAT1 TIMM50 DR1 UBA1 RPL11 CORO1B ATP6V1A SGSH WNT5A RPS3 PPP1R7 TPD52L2 DPM1 MT2A FARSB PSPH TRA2A SRPX MYL9 GLO1 ECM1 SORBS2 ADAM19 PLXNB2 CAPZA2 LTBP2 MARCKS CSE1L ATP1A1 MAT2A EEF2 PHGDH LGALS7 VCP EIF5B PGK1 HSP90AA1 UQCR10 CRYZ ATP5MF CCN1 SEC13 CAPN2 MXRA5 CAVIN1 PPP2CA BGN HTRA1 SLC25A11 PSMD14 RPL22 HINT1 SF3B3 NME1 CDH13 GSN RPS24 GSDMA FLOT1 LTBP3 APOC3 SNRPF PSMD3 PSMA1 EGFR FSTL1 RPL36 MVP ACP1 PDLIM1 GSTM2 RPS3A CCT6A DYNLRB1 LAYN KPNB1 LTF ADH1C GC EIF3K GNS AP2A1 S100A4 ITGAV MATR3 LANCL1 HNRNPD PSMC6 RPN1 PAM MYO1C LSAMP TRIP13 SYPL1 NPM1 RPL5 SRSF9 SELENBP1 BHMT HSD17B12 DCXR CRIM1 TPM1 EIF3J NAA50 TBCB CNOT1 SEPTIN9 CSPG4 CORO1C ACYP1 HSPA2 S100A9 BANF1 CLU LTBP4 HSPG2 DDT TCERG1 PGK2 PCNA EIF4A1 CCDC80 ECH1 ILF2 PDCD6 OXSR1 NACA PARK7 STT3A PFDN6 PSMD1 ERP29 F5 GREM1 UBAP2L FBLN2 BYSL EEF1D UBE2M HK1 PHB2 OSTF1 SERPINA3 MRPS27 FKBP4 DNAJB1 PIP MCM6 OLFML2B RALY TLN1 ADAM9 CAP1 TUBA4A LAMB1 HSPE1 PGM1 THBS1 AHCY GNB1 RPL10 COPB1 EIF4H COL6A1 NUCKS1 EWSR1 GLUD1 COL8A1 MAP1B NPEPPS CLEC3B CTSH HNRNPH2 CLTB SIRPA PGLS HAGH SLC16A3 SDHB PYGB CSRP1 KRT9 CHMP4B MCTS1 NOP56 ABCF1 CYCS HNRNPDL DHX15 CD44 KYNU CLTCL1 LTBP1 CD63 ARCN1 NAPA RAC2 NDUFV2 ITIH3 DSC3 AKR1D1 TMA7 CBR3 FERMT2 CA3 HNRNPU SSR4 DCBLD2 SLC2A1 ARPIN DRAP1 NIBAN2 DDX39A SUCLG2 EFHD2 KPNA6 SVEP1 LCN1 B2M TFRC CTNNA1 CNN2 GPC1 NCSTN VASN NIT2 U2AF1 PPIB KRT33A FLNA RPL17 HBA1 PRKACB MYH7 GPI MTDH ARPC3 COTL1 FLNB AIDA KRT8 TPP2 PAIP1 FKBP1A COX5A HMGN1 HNRNPK CARS1 PDAP1 PTPRK ADRM1 PCMT1 COPA TARDBP PPP1CA COXFA4 DSC1 NPTN SRI IMPA1 NSFL1C PLAT EIF2S3 ASNS VAPA LACTB2 ARL3 DCN HIBADH PRDX5 RSU1 RPS28 EXOSC7 PCOLCE XRCC5 FGB MYG1 FABP5 AKR1B1 ATRN PGRMC2 DKK3 BSG TXNDC5 AK3 ITGB1 DUT RPL35A UBE2I ABCE1 CCAR2 PEPD PFAS AIMP2 RPL29 RAB1A CAPRIN1 ANXA3 COPZ1 SLC1A5 GSR F2 DDAH2 RTN4 RNH1 SRP9 RPL32 CD99 PAFAH1B2 RIDA DCTN2 BRIX1 RPL10A PSAT1 CLTA NDUFS3 AFP EIF3M CAPN1 SNRPD1 SNTB2 ANXA4 PGAM1 SERPINH1 LETM1 CACYBP PPP1R14A EIF3A CCDC124 PHB1 MYLK CDC37 CKAP4 STX12 A1BG RO60 COX7A2 CRKL PRPS2 COPG1 DDB1 VDAC3 AKR1C1 U2AF2 THRAP3 ACAT1 PICALM CD59 PELP1 DPYSL2 STRAP GET3 FBN2 HP1BP3 RPL21 FARSA SDCBP ANXA11 UBE2L6 RGMB SPOCK1 DDX46 ATP6V1E1 STC2 PDGFRA HNRNPA3 COPB2

Column: 41598_2025_29191_MOESM5_ESM.xlsx-C-PG_Genes
Genes (312): TNFRSF11B ALOX12B PLIN3 DUSP3 KRT5 GPC1 TGM1 MMP1 COL5A2 LMNA RECK KRT23 CNBP PRDX5 CRK FAT1 DCBLD2 TNC YWHAQ PTPRF KCTD12 NOTCH2 ECM1 CD109 AKR1B1 OXSR1 CTSV ZC3H6 ADAM19 KRT38 MDK SFRP1 AP3M1 TWF1 IGF2R ECHS1 ITIH2 TFPI2 BLMH MAPRE1 PTPRS CLTB TPM1 CPA4 MOXD1 RSU1 KRT75 CFL2 RNASE7 PPME1 S100A16 DNAJC9 SERPINB7 CSTA ENG DAG1 IGF2 PTN SEPTIN11 CPPED1 GNPDA1 KLK7 TMA7 TBCA ZYX LOXL1 CNN2 UBE2N PTPRG FSTL3 ADAMTSL1 KTN1 JAG1 PZP ITIH3 ROBO1 SRP9 CNPY2 BCAT1 DYNLL1 NQO1 GSDMA SIRPA A2ML1 TPM3 C1S CD248 LORICRIN UBE2M TPM4 CSPG4 RBP1 SRI OXCT1 PPM1G BCAP31 CLSTN1 SGTA CASP14 FLRT2 CLU EGFR POSTN AHNAK DSTN DBN1 CCN2 AK1 ALCAM UCHL1 SERPINF1 CTTN KRT77 CNN3 HNRNPF AZGP1 APOE NRP2 MUCL1 KRT1 HTRA1 SF3B4 SEPTIN9 HDGF IPO9 PLOD1 NUCKS1 ASAH1 CAPZA2 GC ARPC5 NTM ATP5MG IGFBP6 KRT72 MCAM DPYSL3 ARPC1B PLOD3 HPCAL1 GSTM1 PAFAH1B2 RACK1 HINT1 SERPINE2 PLEC KHDRBS1 IGFBP3 FTL ITPA C1R LRRC15 CYRIB HLA-C MFAP2 ZFYVE9 SEC13 CLEC11A MT2A PTX3 CDV3 TNFRSF19 NRP1 HLA-A COL2A1 NES IL36G DCTN4 COL5A3 LSM3 CDC37 HMGA1 PALLD PDLIM1 IGFBP4 S100A11 MAP1A CREBRF EFNB1 CD46 PDGFRA SERPINA12 ARHGDIA SERPINB1 HBB RNASE4 CALD1 SDF4 CCBE1 CTSH FGB TFRC NUP205 FGD6 SRPX BOLA2 ETHE1 COL1A1 COL4A1 NOTCH3 SERPINB12 PSG5 CDH13 C1QTNF5 FLG2 SBSN STX7 PSME2 APOC3 TAGLN2 UPF1 PIN1 PTPN11 DCHS1 PLTP LASP1 SERPINB3 PLXNB2 UBE2L3 SKP1 C1RL IGFBP5 B4GAT1 STMN1 NCSTN HSPA13 PFDN6 ANGPTL2 CFH MANF KRT78 ARPC3 STX12 ARPIN PSMD5 YWHAH VIM SCUBE3 KRT10 PARVA NUCB1 GPX3 FST ARG1 SYPL1 SERPINH1 DSC3 FMOD MTPN F2 DSG1 TMSB4X CFL1 PDGFRB PRSS23 FAHD1 UBLCP1 DYNLRB1 PDCD5 EEF1A2 PITPNB TAGLN CAB39 MMP14 POF1B AK3 TADA2B EIF4H ATP6AP2 KNG1 ATP6AP1 DSC1 LGALS1 LRP1 VTA1 S100A7 GRB2 SOD3 PENK RGMB GGCT HTRA3 HMGN2 BAG3 COL8A1 NEGR1 KPLCE ARPC4 CD55 RANGAP1 OLFML2B CAVIN1 RRBP1 KRT15 CACNA2D1 PAFAH1B3 AP1G1 COL3A1 ARPC1A IL1RAP DBNL ADAM9 TMSB10 VPS29 KRT80 NECTIN3 SEC22B UBE2I COL1A2 KPRP TGM3 LAYN

Column: 41598_2025_29191_MOESM5_ESM.xlsx-D-T_PG_Genes
Genes (104): SNX12 ANGPTL4 CAP2 ACBD3 KISS1 HERC4 OAF HDGFL3 SEPTIN8 CHST14 CLCC1 EEA1 DAP HIBCH FHL3 CKAP5 EXT1 OCIAD1 SECTM1 FBLIM1 SWAP70 BCCIP FBLN7 ANG SORBS3 SPATS2L LNPK STAM EIF4E ADAM12 TES LAMTOR1 METRNL RECQL CARM1 JPT2 ACTR1B HGFAC CCN5 SNX6 JPT1 AGFG1 OPTN UBR4 DAZAP1 DPY30 VEGFC SMS SEPTIN10 ADAM17 ADAM15 RAI14 PDZD11 SART3 BMP6 LIPA TKFC LRRFIP2 SCFD1 SCG5 RGS10 STC1 CXCL12 KANK2 LIMA1 ABHD10 TFAM LYPLA2 EFCC1 RANBP2 CNRIP1 BZW1 AKAP12 PPL PPP1R14B TRIP6 CTSF CCDC6 PPP1R18 TOR1B PALM2AKAP2 GOSR1 UBE2Z ATP6V1C1 PRKACA VAPB AAMDC APOH GAS1 FAM20C PPCS CNOT12 UBE2R2 TEX15 TOMM70 C11orf68 PPP6C GTF2F1 PAPSS2 TJP1 STAM2 CP TAB1 DFFA

Column: 41598_2025_29191_MOESM5_ESM.xlsx-E-PG_Genes
Genes (22): POSTN CHST14 TNFRSF11B IGF2 TAGLN PLOD3 GSTM1 IGFBP3 IGFBP4 MMP1 VIM COL1A2 CXCL12 COL2A1 IGFBP5 COL3A1 NQO1 IGFBP6 PLOD1 SERPINH1 COL1A1 COL5A2

Column: 41598_2025_29191_MOESM5_ESM.xlsx-F-PG_Genes
Genes (25): DBNL DSTN ARPC3 DYNLRB1 TMSB4X ACTR1B TWF1 MTPN CTTN DCTN4 PTN CAPZA2 ARPIN CAP2 DYNLL1 DBN1 IPO9 TPM3 CCDC6 HDGF ARPC4 CFL1 TJP1 CFL2 TAGLN2

Column: 41598_2025_29191_MOESM5_ESM.xlsx-G-PG_Genes
Genes (21): FGB ITIH2 CLU KNG1 PLTP SERPINF1 ITPA CFH VPS29 SNX12 GC CP ITIH3 APOH PTX3 APOC3 C1R F2 C1S SNX6 SERPINE2

Column: 41598_2025_29191_MOESM6_ESM.xlsx-C-PG_Genes
Genes (521): RAB3B DDA1 ARHGDIB WNT5B TF MRFAP1 ATP6V1G1 TNNT2 MTHFS GIT2 CMC1 H6PD TIMCC RAF1 CNPY2 CHRAC1 STXBP3 SNTB1 MRC2 OSBPL9 DPY30 ATP5IF1 MBP CLCC1 HDDC2 FAM91A1 ADPGK ARIH2 RAB4B TIMM13 IFIT5 HERC4 NMRAL1 ERP29 CLTB LYRM2 H1-4 ARHGEF17 KRT13 RRAS2 MRPL44 DHRS2 PARP4 SLC25A22 UBQLN4 EIF2B2 SGPL1 UBE2V2 KDELR2 UBE4B HPCAL1 YIF1A MXRA5 SLC39A7 VPS13C TXN APOOL LARS2 PRNP C15orf40 ASH2L UBL4A CCND1 DNLZ COL12A1 ACSF2 PIK3C3 NR3C1 CETN2 NDUFV3 ATXN2 ABR ARMC1 RFC3 ZFAND1 ISYNA1 FN3KRP POLR2A TP53RK DUOX1 APOBEC3F MAP4K5 CA2 NHERF1 NME3 SRP9 RSL1D1 SCARB1 PTGDS EXOC5 CSPG4 SRSF5 LGALS3 SIRT3 USP24 S100A11 RABGAP1 NDUFA8 PSAP RUSF1 LRSAM1 FXN FAM120A COL8A1 SPARC MRPL54 C11orf98 PTDSS1 MGST3 FAM107B CDC42BPB TOP2A MARCKSL1 RELCH UGGT2 VAC14 WDR12 DGKA STAT3 NBN SYNM THBS1 MPC2 SGTB RAB2B CEP295 PIEZO1 FN1 ITCH PKLR RASA1 HPGDS NFYB EIF3D AFG2A BRI3BP WLS MCCC1 S100A6 SOD1 STARD13 TBCA VPS45 MRPL21 GSDME PRKAR2B PDP1 RPS12 PEAK1 MMUT MYADM RAB35 RPS28 CALML5 VPS18 NRP1 RNMT NDUFA9 ACAD9 ASCC1 KRT86 MYL3 MRPL45 AKT1 KDSR LIMCH1 SNX4 FGF2 UBQLN2 DUT PADI2 GIT1 C19orf53 SFXN3 KRT7 SGCD CYP20A1 COX6C UQCRB FHOD1 MGAT2 DKK3 MON2 ARFGAP2 MRPS6 EMC8 DR1 MMP2 FHL3 SLC35F6 RBM22 IQGAP3 GM2A CKM PFDN1 S100A13 VPS39 MRPL15 VPS35L SYNE3 S100A4 PARN MSRA H1-1 AQR USP11 PPFIBP1 TMEM263 ATP2B4 PKN1 NEDD4 IGF2R TRIM21 EHBP1L1 MYL7 GMPR LCP1 ACAP2 AHCYL2 ALDH1A3 AGR2 NUDCD3 MEAK7 F2 EXOC2 MYL2 SOAT1 ACAD8 NUBP2 OSTM1 PSD3 PDE5A CAV2 SKIC2 PPIC HSPA14 FYCO1 TRIP4 SLC14A1 KRT19 CBL TNPO2 GNA13 KRT8 CST3 CLTA ZNF706 PTGS1 SF3B6 MYL4 CDKN2AIP CYGB MAP3K20 UQCRH RAB12 CDC123 ARHGAP35 B2M PDGFRA MARCHF5 EMILIN1 LSM7 SZRD1 EIF1 HS2ST1 MYCBP KIAA1191 MXRA7 CPT1A AUP1 ATP5ME HDGFL3 VPS26B EXOC8 SOD2 PFDN2 UTP14A IRF3 MYH7 CHMP7 CALB2 MRGPRF ALG2 EXOC6B TMSB4X RECQL BECN1 TMA7 NBAS NID2 RBM28 MAN2A1 PHF6 ABHD11 ELMO2 HSPG2 STAT2 ASS1 SLC75A1 STMN1 S100A16 TXNDC12 TAP1 NT5C3A UBA7 CHMP1A CLCN7 KRT2 SLC25A20 MPI FHIP2A EPDR1 HPGD UBL7 HECTD1 PDLIM2 DAP ARPP19 COLGALT2 NENF SSBP1 BLOC1S2 MT2A ISOC2 IFI30 ICMT BRCC3 EDF1 PRKCA TRIM16 SUN2 SKIC3 MYL6B MYO10 ALG1 CYB5B SMAD3 COL6A3 SERPINA1 PDCD5 ENO3 CUL4A MKI67 KPNA2 PTK7 DCD TMBIM6 PBK CHCHD1 PFDN4 RAP1A TAOK3 FAF2 LACTB LYAR MZT2B GMDS RAB11FIP5 OSBPL8 PFDN6 GTF2B LLGL1 CA3 NDUFAF2 INPPL1 ENSA SNX18 GK STAT6 DNAAF10 RPS4Y1 SUPT5H FABP3 PRPS1 CHP1 CEP170 PPP2R5D JPT1 UBQLN1 TSPO CNTNAP1 ANKRD13A MRPL12 BASP1 CCN2 TRIP12 ATP5MJ CCDC126 HBS1L SCD NOC2L STX18 CDC42EP4 BACC1 RTRAF VKORC1 ALDH1A1 SVIL CYCS MRPL16 NFIC DNASE2 LRP1 EMC6 YAP1 VPS16 GJA1 RCN1 FKBP2 GCSH MYH6 NCS1 CD109 PANK4 RPL35 PVR GLO1 METTL13 GABPA MIX23 SGCB DDX21 TBK1 NQO2 JCAD ABHD12 SNX33 KRT18 SEL1L FABP4 RPS29 SHOC2 POLR2K HPS5 HSPE1 RRP1B SGCE CDKN2A ARMC2 WDR11 MANF GNG11 PIGK ASDURF JPT2 COA6 ELOVL1 FAM162A PROCR TUBGCP2 RCN3 SMG9 GCDH MCRIP1 LHPP APPL2 RCN2 SIPA1 STX4 ETFRF1 WDR45B SERF2 SQOR UBE2V1 STK4 GALNT5 RWDD4 TERF2IP ADAM9 ITGA11 SYNPO MIEF1 FKBP15 LYZ IKBKB MRPL33 TRAM2 UEVLD ALB DBI ACSL4 VAT1L SCYL2 XAB2 CERCAM SRA1 GOLPH3 NUCB1 EPG5 PRPSAP2 PELO TUBAL3 USP47 COA5 MYLK FBLN2 TMED3 DCAKD KRT10 HSD17B12 PACS1 FADS2 QPRT GNPAT NUCB2 RTF1 THBS2 TBC1D23 CXCL12 PAK4 KRT4 TEX10 NCAPH MB C1QBP TAGLN2 CYTH3 BROX CHMP4A KRT72 CRELD2

Column: 41598_2025_29191_MOESM6_ESM.xlsx-E-Protein
Genes (12): COL2A1 IGFBP4 TNFRSF11B IGFBP3 IGFBP5 COL3A1 IGFBP6 IGF2 CXCL12 COL1A1 MMP1 COL1A2

Column: 41598_2025_29191_MOESM6_ESM.xlsx-E-Related_proteins_in_PL
Genes (23): KIAA1191 TF STAT3 UBQLN2 CDKN2AIP PRNP TXN NID2 CNPY2 UBQLN4 THBS1 COL8A1 EPDR1 NMRAL1 SPARC MMP2 RAF1 CCND1 FN1 COLGALT2 SGTB AGR2 UBQLN1

Column: 41598_2025_29191_MOESM6_ESM.xlsx-F-Protein
Genes (5): PTN CFL1 DBN1 MTPN DYNLRB1

Column: 41598_2025_29191_MOESM6_ESM.xlsx-F-Related_proteins_in_PL
Genes (46): USP11 RECQL SYNPO RAB11FIP5 RAF1 TIMM13 CYCS CEP170 DUT RPS28 PFDN1 NRP1 BASP1 AGR2 TXN MRPL44 PRKCA NMRAL1 RASA1 UBQLN1 FN1 ARIH2 DPY30 UBQLN4 PBK CLTA EIF3D CLTB SIPA1 PRNP SVIL MYCBP COX6C TAGLN2 PSAP FXN TXNDC12 SOD2 ARHGAP35 ISOC2 PIK3C3 SOD1 TBCA RRAS2 HSPE1 YAP1

Column: 41598_2025_29191_MOESM6_ESM.xlsx-G-Related_proteins_in_PL
Genes (14): GIT1 FN1 GJA1 PDGFRA RAF1 NRP1 RAB35 IGF2R CHCHD1 ALB USP47 LACTB THBS1 SNX4

Column: 41598_2025_29191_MOESM6_ESM.xlsx-H-Related_proteins_in_PL
Genes (163): ISYNA1 COA6 AUP1 EIF3D UBE2V2 AKT1 NR3C1 LSM7 MPC2 HSPE1 HSD17B12 GCSH APPL2 COA5 PDP1 GJA1 DGKA ELOVL1 RCN2 STX4 GLO1 FHL3 GABPA ADAM9 CLCC1 IQGAP3 ARIH2 FADS2 CRELD2 ITCH SUPT5H HS2ST1 NUDCD3 CBL SGPL1 ALG2 SNTB1 TBK1 FAM162A GTF2B FN1 LRSAM1 EXOC5 PIK3C3 HSPA14 MAP4K5 NCAPH VPS18 SFXN3 RSL1D1 TUBGCP2 SOD1 AQR POLR2K CCND1 DDX21 VPS16 CYCS NME3 TBCA EDF1 NBAS CHMP4A MARCKSL1 ALG1 UQCRB CERCAM SCYL2 DNLZ MRPL15 ATP6V1G1 SCD GNPAT PTK7 MRPL45 WDR12 S100A4 FAF2 TIMM13 DHRS2 EXOC6B DUT RAF1 CD109 RPS12 RBM22 NUBP2 LGALS3 GALNT5 NEDD4 RNMT KDELR2 PTGDS VPS45 XAB2 RPL35 H6PD RAB35 SLC39A7 EIF2B2 RAB11FIP5 STAT3 BECN1 NDUFA9 PDGFRA SOD2 SNX4 LRP1 PFDN1 RPS29 MGAT2 VAC14 AHCYL2 EXOC8 NOC2L ISOC2 ACSL4 POLR2A ELMO2 MAN2A1 BASP1 PELO RCN1 MRPL44 CDKN2A ATXN2 RASA1 ATP2B4 RFC3 CLTA INPPL1 TNPO2 RPS28 COX6C LLGL1 YAP1 ANKRD13A TOP2A SRP9 PANK4 MON2 IFIT5 PSAP CUL4A GNA13 IGF2R FN3KRP TXN PEAK1 STAT2 PFDN2 DDA1 GK EMC6 PRKCA TP53RK CEP170 SSBP1 MYCBP CDC123 UGGT2 LARS2 USP11
